Paper: PMC4457624
Gene lists read by software from the paper's tables and supplementary files (Rummagene). Names were converted to human gene symbols, whatever the organism studied; row order is not kept.

Column: pone.0129241.s008.xlsx-Sheet1-Antibody
Caption: 4.7.1 (Zeiss) and Photoshop CS5 (Adobe Systems). The primary antibodies used are described in **S2 Table**  Primary antibodies used in this study.(XLSX)  Click here for additional data file
Genes (9): HOXB8, CD34, MSX1, PECAM1, HOXA10, CD68, GFAP, PITX1, PTPRC

Column: pone.0129241.s012.xlsx-87_Common_Organ_Signature_Genes-Gene_Symbol
Caption: SPFs, we identified 87 probe sets of common organ signature genes (Fig 4B and **S6 Table**)  List of 87 probe sets of common organ signature genes.(XLSX)  Click here for additional data file
Genes (56): FOXF2, ATP1B1, MYOCD, FOXC1, DMD, SCUBE3, RSPO3, COL4A6, KCNK2, COL4A1, SNED1, HOXA10, TSPAN12, INSYN2A, CNTN3, RUNDC3B, F2RL2, HOXD3, RBM24, CCDC102B, HOXC9, GCG, ISL1, HOXA11, BARX1, PPP4R4, ASPA, NALCN, KRT18, SERTAD4, HSPA2, FAM13C, THBS1, PDE4B, HOXC10, IGSF10, SSTR1, PROCR, MFSD6, PODN, AKR1B10, TBX5, CD44, FN1, MSX2, SYNE2, SLITRK6, C3orf80, AADACL2, EGR1, SRGN, C7, HOXC8, HOXA13, ATP8A1, TMOD1

Column: pone.0129241.s009.xlsx-Sheet1-Gene_Name
Caption: gene expression of GAPDH. The primer designs used in this study are described in **S3 Table**  Primer sequences used for qRT-PCR analysis.(XLSX)  Click here for additional data file
Genes (5): MSX1, GAPDH, HOXB8, HOXA10, PITX1

Column: pone.0129241.s010.xlsx-GIFs_Signature_Genes-Gene_Symbol
Caption: on P < 0.05 (unpaired t-test) and fold change > 2.0 (Fig 2A and **S4 Table**)  List of 995 probe sets of gastrointestinal fibroblast signature genes.(XLSX)  Click here for additional data file
Genes (313): H1-2, SPTSSA, CCDC69, DDX3Y, NR0B1, BDKRB1, CACNB2, ISL2, ELAPOR1, MCTP1, SHC3, MBP, GRB14, FGF13, SERPINA3, SAMD5, EML1, PDE9A, SLITRK6, GABARAPL1, MAB21L2, IL33, DIPK1A, NLGN4Y, PRSS12, UTY, GRK5, PLXNB1, KCNE3, DCN, CCL13, PRKAR2B, ARRB1, SYTL4, EDNRB, RAI2, TSPAN12, CCDC39, CORIN, FZD1, TPD52L1, CYP27C1, CCL2, ABCC2, PTGDR2, ARHGAP28, FGFR4, GPX3, CHRM2, GNAL, TNFAIP8, KCNT2, CTTNBP2, SEMA3A, GPR68, ST8SIA1, LONRF3, CAVIN2, KCND3, CDS1, PPP1R3C, CCL11, TSPAN2, SLC2A13, ISOC1, TMEM178A, PDE5A, GLCCI1, CMTM8, ALDH1A1, RHOQ, PTGER3, ZFY, NKX3-2, ITPR1, ATP8B4, SLC38A4, TNFSF13B, PARD6B, EYA4, LOC389831, PDK4, CLSTN2, JAK2, NPR3, STOX2, LEPR, TFPI2, C10orf90, FIBIN, CYTL1, TSGA10, FGF14, IGFBP5, ADH1B, SEMA6A, COBLL1, FRK, PPM1E, SDK1, PTGR1, SMPDL3A, H2BC5, LSAMP, PRCD, MOB3B, FXYD2, ADGRG2, COMP, AKR1B10, FAM13C, FGF18, BMP6, VSIR, TNFSF10, TFRC, PITX1, MAN1C1, SDK2, FGL2, OGN, AADACL2, COL24A1, H2BC9, MMD, XPNPEP2, TLE1, CHN2, BTBD8, USP44, CD55, SIX2, AOC3, ZDHHC11, NRTN, BANK1, SLC16A14, DENND2A, MAF, CLIC2, SPX, GRHL1, SLC5A3, RHEB, LMO3, GASK1A, NINJ2, RUNDC3B, NTN4, SLC25A27, GPRC5A, CCDC170, CYRIA, SLC6A15, ASPA, PEG3, TOX, FCGR2A, GSN, TMEFF2, CLU, UST, DNAJC21, SLCO4A1, KLHL13, ELANE, PLCB1, FRY, QSOX1, NPAS3, GALNT13, DLL1, DIRAS2, C11orf96, MRO, GUCY1B1, STOM, ST7L, ST6GALNAC3, ARHGAP20, ADGRB3, GALNT15, GRIK1, RASL12, LPAR1, SLC9A9, RDH10, KATNAL2, ID1, AKR1C3, INMT, NKX2-3, ADAMTS5, KYNU, MUSK, CHRM3, SLC2A12, ADAMTS8, SEL1L3, PLEKHA6, SVEP1, ZBTB46, ADRB1, PTGS1, USP9Y, PDE1A, PTCH1, CRLF1, SGCG, FSIP1, DTX4, GOSR2, S1PR1, ACKR3, SEMA6D, CYGB, ACOT12, MYOCD, CFD, SCN9A, APBB1IP, CCND2, GPC6, HGF, SEMA3E, ADORA1, PCDH9, NSG1, AGTR1, HTR2A, FAM171B, F11R, GJA3, KCNE4, CYP1A1, SLC40A1, SLC1A1, EPHX4, SHISA3, COX8C, ABCB1, RERG, PTPRO, STAT1, ARRDC4, GABRA2, ROBO2, TCF21, C16orf89, SELENOP, TRABD2B, OAS1, COL14A1, SMAD9, LSP1, EIF1AY, CLDN23, CYP26B1, FOXF1, TENM1, RFTN2, AKR1C1, GUCY1A1, TWSG1, TMOD1, BLNK, AQP3, C7, SIX3, S100A4, C1S, SLC6A6, DHRS3, NLGN1, FOXP2, TEK, CYP39A1, RASSF2, DOCK8, SCARA5, ANGPTL4, PRKAA2, TIMP3, ABCG1, ZNF804A, ERFE, KDM5D, PGBD5, IMPA2, MAPK10, GHR, HERC5, TLCD4, CHST15, ENTPD1, H2BC3, P3H2, MCOLN3, OLR1, PNMA2, TDRD6, RPS4Y1, PF4V1, ZG16B, GCNT3, EEIG2, WNT2B, SLC6A13, LAMA3, GPR37, ADH1C, TNXB, GNA14

Column: pone.0129241.s010.xlsx-non-GIFs_Signature_Genes-Gene_Symbol
Caption: on P < 0.05 (unpaired t-test) and fold change > 2.0 (Fig 2A and **S4 Table**)  List of 995 probe sets of gastrointestinal fibroblast signature genes.(XLSX)  Click here for additional data file
Genes (303): HIF3A, IL7, PDLIM5, DAAM2, FRMD5, FGF1, TBX5, PSG6, HOXD3, LTBP2, SRGN, FRMD4B, ARL4C, CADPS, RAB11FIP1, NRXN3, CNIH4, CHI3L1, MAFB, GABBR2, COL13A1, RGS3, ITGA11, RIPOR2, SCG2, CCN4, PLPP4, MYO1D, IL7R, SMAGP, PDE7B, ROR2, BACE2, EHD3, CCDC28B, MICAL2, IL32, ITGA3, MCM5, GRIN2D, COL10A1, JPH2, SLC22A4, IL21R, RGS4, CSPG4, TCF7L1, FRAS1, MT1M, AFAP1L2, GMFG, FBLN7, KIF4A, TM7SF2, TFAP2A, HSPB7, CDH13, MAP6, SSTR1, EPHA3, CDH11, TBX15, GAS6, EVI2A, ALDH1A2, HTR2B, SPOCK1, BEX1, ELFN2, NEFH, KIF26B, TRIM7, DMKN, FST, PTPRR, BEAN1, RBM47, FRMD4A, EMX2, ABI3BP, RHBDL2, LZTS1, SLITRK4, WNT16, CLDN1, PTPRE, MYBL1, ATP2A3, HSPB3, CPXM2, ESR1, FOXC1, ARNT2, EFNB2, PODNL1, PRLR, TRIM14, ALX1, NT5DC2, SLC4A8, SDC1, ATP8B1, PDLIM7, GRIK2, IGDCC4, TDO2, STEAP4, GRAMD2B, CNTN3, ACSF3, OXTR, CD200, ST3GAL6, HDAC9, DKK1, THBS2, SERPINB7, SIPA1L1, SERPINE1, ENPEP, PTGIR, KIAA1217, IRX5, HMMR, IRX2, SLC24A3, LRRC15, FAM86B1, SORT1, GRIA3, ECHDC3, ANGPT2, SHROOM3, SHOX2, SPECC1, PPP1R14A, MYOZ2, KCNK2, ZYX, ADAMTS12, NRN1, HEPH, UACA, PRR5L, ENPP2, DEPDC1, CRIP1, INHBA, COL8A2, MME, NTNG1, TNIK, MEGF6, CGNL1, XG, SGCD, IL1RN, PRDM1, ADAM19, SEMA5A, WNK4, PSG5, TBX1, ULBP2, NUAK1, NFE2L3, GDF5, APCDD1L, STMN2, LEF1, OSBPL6, TSHZ2, PGR, L1CAM, ARHGAP25, LRATD1, CALB2, RBP1, EHBP1L1, DNM1, MYRF, CXADR, ARSG, NES, POU2F2, GALNT14, PALM2AKAP2, PRXL2A, GDAP1, XIRP2, BAALC, RHOU, COL6A6, ARHGDIB, PSG4, EYA2, IRX1, IL1B, PTPRB, ICAM1, RNF213, CSRP1, TNFRSF25, FLT1, STARD5, MAP3K7CL, SPC25, TAGLN, PBK, GATA4, RRM2, IL6, SLC7A5, HAPLN1, CDCP1, FOXL2, FCMR, TMEM200A, SLC4A4, PGAP4, COL4A4, JCAD, DOCK5, TGM2, GALNT16, SLC1A7, SPEG, CHST11, PSG1, LPXN, INPP4B, PSG7, SYNPO2L, NCAM1, SNCAIP, SLC14A1, SYTL5, NUF2, DOK5, LY75, LDB2, APOC1, EIF4G2, PRRX1, GALNT6, IL27RA, HECW2, ADA2, RUNX2, EGFLAM, PPP1R13L, HAS2, MMP16, FOXD1, PDE10A, CDC20, HCLS1, IRX3, DDO, NDNF, FAM162B, COL4A6, NEDD9, CNN1, PRAG1, IL1A, MXRA5, GINS2, COL11A1, TENM2, PSG9, TFAP2C, KHDRBS3, ITGA7, UBASH3B, TNFSF4, SERPINB2, ZNF385D, KRT19, JCHAIN, NEK2, SLC68A1, BIRC5, CYP7B1, SPOCD1, CYB5R2, FLI1, EVA1C, HJURP, TRPC4, BGN, FOXQ1, TTC12, ETV1, REPS2, DTL, PITX2, RAC2, RGS7, ITGA10, KIAA1549L, HIVEP3, DLGAP5

Column: pone.0129241.s011.xlsx-SMFs_Specific_Genes-Gene_Symbol
Caption: probe sets were identified as anatomical site signature genes in GIFs (Fig 3B and **S5 Table**)  List of 498 probe sets of anatomical site signature genes.(XLSX)  Click here for additional data file
Genes (127): TCIM, DLL1, SMAD1, RAB3B, CRISPLD2, BATF2, PDE3B, SMAD9, MUSK, ERFE, DUSP10, SALL1, ABCC4, PRKAR2B, ARHGEF6, PLD1, AMPD3, MCTP1, RALGPS2, BDKRB2, FGFR4, ADRB2, CSF1, ST7L, HIPK2, MAPK10, SLC35D2, CAMK2N1, NUDT11, BMP2, MASP1, NALF1, LAMA5, ELL3, RASGRF2, ARLN, SFRP1, ANGPTL2, TENM1, MRGPRF, THEMIS2, IL6R, ZP1, MYO6, DTX4, TAC3, USP46, FHL1, DENND2A, WNT2B, NUDT7, TBXAS1, PLAU, ABCC3, SVEP1, PTGER2, MAP3K5, GABRA2, CAVIN2, ACSL4, RAB3D, IRS1, CRYBG3, LIN7A, MMD, RGS2, SPIRE2, MEGF9, SQOR, GPR88, LBH, CLDN23, TGFBR2, WFDC1, RASL11B, ARHGAP28, SLC2A8, SYNGR2, MMP3, CCDC9B, FARP1, PAG1, MBNL3, SMAP2, PGF, SLC2A1, SLC7A2, STOM, CCDC68, PTGS1, LPCAT3, MOB3B, PLCB4, PDE4B, AP1S2, APBA2, TBX2, SYTL2, COL27A1, PRKAA2, LAMA3, HOPX, SPOCD1, FIBIN, WNT5B, TSPAN2, TOX, SLC44A3, DNAH5, ETS2, CYRIA, LRRK2, SGIP1, CLGN, TCF21, SHISAL1, SEMA6A, TMEM51, PDE5A, VAMP4, FOXF1, GRK5, LUZP1, PITX1, NSG1, TMEM37, TRPA1

Column: pone.0129241.s011.xlsx-SPFs_Specific_Genes-Gene_Symbol
Caption: probe sets were identified as anatomical site signature genes in GIFs (Fig 3B and **S5 Table**)  List of 498 probe sets of anatomical site signature genes.(XLSX)  Click here for additional data file
Genes (154): NMNAT2, EVI2A, CHST11, ITGA7, KRT19, CLIC3, BHLHE41, ZFPM2, CLCN4, TRIB3, MEST, SFRP2, MFAP3L, IGSF10, TSPAN8, PTX3, NEK7, NRXN3, HTR2B, MFAP2, GLS, PHEX, SLC22A23, SERTAD4, B4GALT6, SLC38A1, FAP, CALHM6, INHBA, DAAM1, SERPINB2, MTHFD2, MSC, MGP, DKK1, COL5A3, DDIT3, KCNK2, WT1, SERPING1, FRMD5, KCTD15, ECM2, ABCA9, ANXA10, BACE2, TMEM200A, ADGRG6, GRAMD2B, SEMA3C, MEX3B, CDH2, MSX1, IFIT2, EVI2B, AMMECR1, PLCL1, COL1A1, CDO1, MFAP5, PENK, VCAN, DSP, MAFB, ASPN, IRX3, LONRF2, PRR15, C21orf91, POSTN, CERS6, AOX1, CFI, FAM241A, LIMA1, SNX25, COL5A1, F2RL1, ABCA8, UNC5B, GAS1, CCDC80, GPM6B, RGS4, PRG4, MYOZ2, FOXC1, SLC7A5, SBSN, PMEPA1, NOX4, C1GALT1, DAPK1, FZD8, ANKRD37, DOK5, NPAS2, DEPTOR, ABI3BP, ST3GAL6, CBLB, BMP6, GFPT2, EBF2, IFRD1, SULF1, SPHK1, CTH, PLXDC2, SCRG1, USP53, PDE1A, G0S2, UBL3, PKD2, EXOSC6, PAPPA2, ARG2, MCOLN3, IGFBP6, JADE1, FZD4, EZH2, HMCN1, GATA6, NRP1, ITGBL1, KCTD12, SIK1, SCG2, TGFB3, CHAC1, SFRP4, DNAJC12, TLR4, SGK1, RASSF9, SLC31A2, SHOX2, TIAM1, EBF3, RCC2, AADAC, MOK, ANXA9, ACVR2A, ADAM12, ID2, ENPEP, NGF, THBS2, CMKLR2, PRRX1, MEDAG
